Paper: PMC12969872
Gene lists read by software from the paper's tables and supplementary files (Rummagene). Names were converted to human gene symbols, whatever the organism studied; row order is not kept.

Column: 12711_2026_1031_MOESM2_ESM.xlsx-Hypothalamus-Gene_name_NCBI; 12711_2026_1031_MOESM2_ESM.xlsx-Hypothalamus-Gene_name_Orthology
Genes (162): AAGAB, ABHD12B, ADAP1, ADCY1, ADCY2, ADGRG1, ADI1, AK5, AMPD2, ANKMY2, ANKS1B, APC, AQP4, ARF3, ARF6, ARHGDIB, ARRB1, ASB13, ATL3, ATMIN, ATP2B2, ATP6V0D1, ATP9A, ATRNL1, B4GALT5, BEGAIN, C2orf72, CA2, CALB2, CALCA, CAMK2A, CAP2, CD47, CERK, CMC2, CNTNAP2, COMMD10, COPG2, COX8A, CYB5D2, CYRIA, DCAF16, DDAH1, DHRS7B, DLGAP2, DPP6, DPYSL2, EEF1E1, EFR3A, EPHX2, ERO1A, F5, FAM13A, FAM20B, FRRS1L, GABRB3, GCLM, GDPD1, GFAP, GMFB, GNAO1, GPR26, GSDME, IFT43, IGF2, INPP5F, KBTBD6, KCNQ3, KIAA0513, KIF5C, LASP1, LRP8, MAGEL2, MAP1A, MAP6, MAPK10, MBTPS1, MEST, MGARP, MKRN3, MPPE1, MPPED1, MTMR6, MTSS2, MTURN, NAP1L5, NDN, NEBL, NEK4, NETO2, NFATC2, NPC2, NPTN, NRN1, NTRK2, NTSR2, OTULINL, OXCT1, PDE4DIP, PDHX, PDP1, PDXDC1, PEG3, PGM2L1, PIK3R3, PODXL, POMK, POT1, POU6F2, PPIA, PPM1K, PRDX1, PREPL, PSD2, PSMC1, PTPRZ1, RAB11FIP4, RASGRF2, RNF34, SANBR, SCRN1, SEPTIN3, SLC1A2, SLC20A2, SORBS1, SPARCL1, SPATA13, SPOCK1, SRD5A1, SRPK1, STUM, SV2A, TAFA2, TBC1D14, TK2, TLCD2, TMEM126B, TMEM130, TMEM192, TNFRSF19, TNKS, TPP2, TPST1, TRAPPC12, TRIB2, TRIM3, TTC39B, TUB, TUBA1B, TUBB2A, UBE2QL1, UBE3A, UQCRFS1, UST, VAT1L, VPS33A, WDFY3, WDR37, ZNF18, ZNF25, ZNF398, ZNF791

Column: 12711_2026_1031_MOESM2_ESM.xlsx-Muscle-Gene_name_NCBI
Genes (97): ABHD12B, ABRA, ACSM5, AKR1C8, ALDH5A1, ANKMY2, ARF6, ATG12, BCAT1, CA14, CACNA1S, CAP2, CD36, CHCHD2, CKMT2, CMC2, COPG2, CTDSP2, CTXN3, CYCS, DDAH1, DIO2, DNAJB4, EHD1, EIF1AD, EIF4B, FAM20B, FGFR1, FGL2, GADL1, GPC1, HACD1, HERPUD1, HSPA5, IGF1, IGF2, IGF2R, ITGA7, KBTBD6, KLHDC3, KLHL24, LIN54, LRRC39, LRRFIP1, MAGEL2, MEST, MRPL23, MTMR7, MYH3, NDN, NEK6, NPC2, NUP54, OAS2, OGFOD3, OXCT1, OXNAD1, PDE4DIP, PDHX, PEBP4, PITRM1, PLAT, POLR2C, POU6F2, PPIC, PREPL, PTTG1IP, RCAN1, RNASEH2B, RNF34, SCARB2, SCCPDH, SDCBP2, SF3B6, SLC25A30, SMCO1, SNTB1, TCAF1, TK2, TMEM65, TMEM98, TMOD1, TNKS, TNNC2, TOR1AIP1, TPP2, TPST1, TRDN, TRIM72, TUBA1B, TUBB2A, UBE2D3, UBE2D4, UBE3B, UQCRFS1, WFS1, ZNF25

Column: 12711_2026_1031_MOESM2_ESM.xlsx-Muscle-Gene_name_Orthology
Genes (96): ABHD12B, ABRA, ACSM5, AKR1C8, ALDH5A1, ANKMY2, ARF6, ATG12, BCAT1, CA14, CACNA1S, CAP2, CD36, CHCHD2, CKMT2, CMC2, COPG2, CTDSP2, CTXN3, CYCS, DDAH1, DIO2, DNAJB4, EHD1, EIF1AD, EIF4B, FAM20B, FGFR1, FGL2, GADL1, GPC1, HACD1, HERPUD1, HSPA5, IGF1, IGF2, IGF2R, ITGA7, KBTBD6, KLHDC3, KLHL24, LIN54, LRRC39, LRRFIP1, MAGEL2, MEST, MTMR7, MYH3, NDN, NEK6, NPC2, NUP54, OAS2, OGFOD3, OXCT1, OXNAD1, PDE4DIP, PDHX, PEBP4, PITRM1, PLAT, POLR2C, POU6F2, PPIC, PREPL, PTTG1IP, RCAN1, RNASEH2B, RNF34, SCARB2, SCCPDH, SDCBP2, SF3B6, SLC25A30, SMCO1, SNTB1, TCAF1, TK2, TMEM65, TMEM98, TMOD1, TNKS, TNNC2, TOR1AIP1, TPP2, TPST1, TRDN, TRIM72, TUBA1B, TUBB2A, UBE2D3, UBE2D4, UBE3B, UQCRFS1, WFS1, ZNF25
